Source: Rummagene, which extracts columns of genes from supplementary tables. Genes are given as human symbols even where the study used another organism, and not in the table's order.

Genes (637): NSA2 TRIAP1 PCMTD2 HSDL2 PPP2R5C MSMO1 CYB5R1 PPFIA1 RESF1 DHCR24 TSKU TAF1B BBC3 TCAF1 BLTP3A SAMD9L TXNRD1 ZNF326 BCKDHB IGSF8 CDCA2 PPP2CA DDX27 RASSF3 UNG POLE4 ZGPAT EME1 MRNIP BAZ1B PHLDA3 N4BP2 AURKA MAGEE1 ACSM3 NMNAT1 PDK1 RAVER1 SNX9 KIF18B CNN3 APOBEC3F POLDIP3 THAP11 AKAP8L PHF11 ZNF865 ARID5B MITD1 CBFB NDC80 PDP1 PARP3 DCLRE1B PTK2 CTSL P2RY10 MAPDA ESCO2 RILPL1 DUS3L RAB31 NSD1 PHF8 PAIP2B MAN1C1 ZNF408 RUFY3 TMEM205 SAMSN1 SLC25A1 ECI2 TTYH3 PIK3C2A CRYL1 LYRM7 CCS SIL1 KYAT1 SMUG1 POLK ITPR2 CENPE NUB1 FNBP1L ANKRD54 ERMP1 FOXP3 RCL1 PCYOX1 EI24 DDX20 PRNP TOP2A GPSM1 ITK UTRN BBX FRRS1 DDX52 NUSAP1 TRIM21 DBT ZXDC AKAP8 LRP1 RFX7 CLIC6 SLBP CCNT1 SLC38A2 PROCR RHOC EHHADH ZDHHC18 CYP2U1 ARHGAP18 PHKA1 TNFRSF10B ARSA ZNF518A SNX18 EPS8 DGKD CDK17 IDI1 GNL3L ZSCAN30 ALDH4A1 RRP8 RMDN2 TANC2 RRM2B ACO1 DEPDC1B CCNB1 HLTF HASPIN FMR1 SOS2 SENP6 CALCOCO1 NEIL3 CCNB2 THAP12 RTP4 BLVRA FTL ETFRF1 ANKRD10 CTSB SERINC5 ZNF142 RUSF1 PHC1 DUSP11 FOXM1 SQLE WDR46 TRIM3 OAS1 CD4 BTN3A2 RAD54L UTP11 C18orf21 CDC42SE2 TRIM22 ASPA AACS THAP4 RGS19 SQSTM1 BYSL CDK13 ARHGEF12 SLC27A2 SC5D SLC38A5 SGO1 TP53 INCENP TRANK1 NEK1 CETN2 SNAPC1 SURF6 ABHD4 CD38 DNTTIP2 RMP64 EMP3 SIRT2 SYTL3 SIDT2 DGKZ PATZ1 VRK3 PXMP4 NBR1 ENTR1 CHML CHD6 ZNF195 WWP2 ACSF2 BRDT ACAA1 ACBD5 ITM2A NSUN5 HMGCS1 SACK1D RWDD3 SPN TSPYL4 EIF3D EMG1 SEPTIN3 GPBP1 ARHGAP5 DLGAP5 RBM19 IPCEF1 DCAF1 RPF1 IGF2BP3 SLX9 STXBP4 TCF12 SPAG5 RACGAP1 FSAF1 PPP2R5D SIDT1 RIOX2 MFNG EIF3E EIF5 SLC7A9 EXTL2 FHIT HPS5 ESS2 ECH1 DNAJC7 LCK GEMIN4 LLPH PPP2R5A BCOR MSH2 ACADS LGALS9 SLC35A4 EPS8L2 PRDM10 EPM2AIP1 RRAD CEBPB PRC1 RSU1 TMEM135 SPRYD3 FAM161A CDC25C TTF1 TRAFD1 DNAJB4 SIRT1 GBP5 STAT2 KIAA1671 AURKB SLF1 LYRM9 ARRB2 OSGEPL1 SLF2 PHF19 RAD54B CKAP2 RRAGD DUSP22 SVIL SCARB2 IFRD2 TENT4B BMS1 MCM10 C1orf35 PCBP4 BBS7 TEP1 ATPAF2 POLB ZNF706 HMGCL SYNJ2BP IFT81 MPV17 ANKRA2 PPP4R1 KIF14 MBD4 PLPP6 RPS19BP1 MIDEAS SDC4 PRR14 DSG2 APOBEC3C TMEM87A CASKIN2 EIF3B NOL7 GON4L UBASH3B LMBRD1 NOP14 SSH3 DECR1 STXBP5 FOXP4 MVB12B NSF TMEM97 PPP2R5E ZNF43 CYTIP ZNF48 TDRD7 PRXL2A SNRK VEZF1 UBE3B BCKDHA DMC1 FDXR PHF21A PARP16 SRGAP3 AK4 GSDME ETV3 DIS3L BCL7A KIF18A IGFLR1 ITM2B ERN1 RABGAP1L POP1 ZNF770 GRAMD4 CD82 EXO1 SNAPC2 TACC3 RIPOR1 ZNF430 DDX54 GYG1 HDAC4 DNAAF5 SLC39A3 C1orf122 NUMA1 PIGS BAG3 APOB PCGF1 UBA7 DPM1 EIF4A2 ITGA3 TP53I11 MREG PLD3 RECQL4 IL27RA GNL2 ZNF845 XPC ARMCX3 PMM1 PCMTD1 WRN PEX3 ABCF2 ANLN CLYBL FAM50B JRK MDM2 MCTP2 AFF3 MAP2K7 HMGCLL1 SRFBP1 ISCU MYB ATXN7 LIMD2 S100PBP NOP16 RAB38 MSRB2 HJURP TMEM68 RECQL5 PRMT2IP UBE2J1 RBM28 CFAP298 MKI67 ZNF117 ZNF267 QPRT CASP4 RANGAP1 RPP38 TCEA3 PPOX CASP2 ECT2 ZNF460 SPIN4 SNTB1 CENPC ATL1 HMMR ARL15 RANBP6 GPR155 LANCL2 MISO1 PLK4 SP110 ZNF106 DCAF15 RIOK3 SDAD1 UTP25 RWDD2B BCKDK TJP2 ADD2 NOC4L ZNF655 SNX30 REXO1 ZNF654 PRR14L MOSPD2 SP140 CMBL BBLN PRKD2 DPYSL2 BST2 ZNF644 ZNF445 SIRT3 RTL8C STRIP2 TTC31 TMSB4X ITGA2 RAB11FIP5 TMTC3 FZD6 GZMA ZC3H8 DDX31 KIF5C CDT1 PCTP RAB15 NEIL2 SGO2 ITPRID2 NCEH1 PPP2R1A PCYOX1L KIDINS220 TNFSF4 SECISBP2 CDC7 NUF2 FCGRT RAB27B ICOS MCC ZBTB4 APOBEC3D SEC14L1 PTPRF ZNF444 CUEDC2 SMTN DDX24 ARID5A NOTCH2 ISG20L2 SLC1A5 DDB2 MSL2 PRR11 AKAP7 PRDM2 HACD4 CLSTN1 DNAJB6 ZBED4 PPP2R1B KNOP1 SIAE GTF3A LEF1 LENG1 MARF1 FNDC3A GTPBP2 SLC2A13 PTRH1 SLC7A1 STAT1 PTPN22 CCDC137 GTSE1 MCAM ZCCHC9 ARHGAP19 MKNK2 RAB9B PNO1 CD28 ETS1 PINX1 CARD16 SEPTIN11 UTP14A ARHGAP31 LSS LAMP3 ZNF738 MCPH1 ST6GAL1 CEP68 SINHCAF DDX10 ZCCHC7 PLXNB2 MSH6 RAB30 PRKD3 CWC25 CRAT POLD4 LIPA FOXO3 TMEM9 PDK3 BICRA CDCA5 CD53 GTPBP4 SLC38A1 MUS81 ZGRF1 BARD1 PPP3CA PIK3C2B KIF11 ZNF451 CDKN1A CCDC141 TDRKH PRR12 NUP153 MASTL APOBEC3G DPH7 CASC3 ALDH6A1 GADD45A NLRX1 CYP51A1 ZNF512B TRIM28 PAK1 ANTXR2 CDK9 SNAPC4 CTPS2 SYNE1 KIAA0513 DEPDC1 TRIM34 CTBS ERG28 ZNF24 NIFK RNF169 CDCA3 FITM2 PROSER2 SNW1 SYTL2 LRRC28 LMTK2 AS3MT MMAB MIMS2 MIGA1 TCEAL3 MEPCE PITPNC1 CLUH ISYNA1 SLC19A1 UTP20 ARHGAP11A MIS18BP1 FBXO5 CD81 RALY FDFT1 TAF1C GTF2F2 SETD2 SCD ZFP90 TSHZ2 USP18 DNAJC12
Column: elife-41431-fig3-data1.xlsx-q_0_05_WT_HIV_n_650-Unnamed_2
Caption: by HIV infection (q < 0.05) and are summarised in an interactive filter table (**Figure 3—source data 1**)  Proteins regulated by HIV and/or control lentivectors.Interactive filter table summarising proteomic data for proteins significantly regulated by HIV (‘q < 0.05_WT HIV (n = 650)’ worksheet) and/or control lentivectors (‘q < 0.05_ctrl lentivectors (n = 37)’ worksheet). Log2(ratio)s and q values (Benjamini-Hochberg FDR-adjusted) from the single time point proteomic experiment (Figure 3A) and SBP-ΔLNGFR control proteomic experiment (Figure 3—figure supplement 4A) are included, with q values < 0.05 highlighted in red. Where known, mechanisms underlying HIV-dependent proteins changes are shown, with proteins colour-coded to match the volcano plots in Figure 3C and pie chart in Figure 3—figure supplement 3B (green, controls/known accessory protein targets; gold, novel Vpr targets/Vpr-dependent changes [Greenwood et al., 2019]); red, novel/uncharacterised changes). NaN, protein not detected

Genes (37): RGN HBE1 APOE APOC2 FBLN1 APOM A2M PATJ COL6A1 TMOD2 ITIH3 ITIH4 MAPK8IP3 APOA1 THBS4 C3 F2 AHSG APOA4 AFP FOXG1 CLEC3B CALM1 APOH C4A MPDU1 KNG1 CARHSP1 ITIH2 UBA52 APOC3 MYB GC TGFBI POSTN FAU ITIH1
Column: elife-41431-fig3-data1.xlsx-q_0_05_ctrl_lentivectors_n_37-Unnamed_2

Paper: PMC6414203
